Paper: PMC11331809 (part 4 of 4)
Gene lists read by software from the paper's tables and supplementary files (Rummagene). Names were converted to human gene symbols, whatever the organism studied; row order is not kept.

Column: 13046_2024_3111_MOESM24_ESM.xlsx-CMap_PAAD-pert_iname
Genes (547): ABCG2, ABCG5, ACADS, ACAT1, ACAT2, ACTR3, ACY1, ADAR, ADCY3, ADGRA3, ADORA2B, AFF1, AGO3, AGPAT1, AGTR1, AHR, AK4, AKAP17A, AKR1A1, AKR1C3, AKT1, AKT1S1, AKT2, AKT3, ALDH1A1, ALDH1A3, ALMS1, AMDHD2, ANXA1, ANXA5, AP2A2, APEX1, APOLD1, APRT, AQP12A, ARAF, ARAP1, ARF1, ARF4, ARL5B, ASCC3, ASCL2, ASGR1, ASH2L, ATG7, ATM, ATP5F1D, ATP6AP1, ATP6V0C, ATP6V1D, ATP6V1F, AURKA, AURKB, AXL, BACH1, BAG3, BAK1, BAZ1B, BCAR1, BCL10, BCL2L2, BCL3, BCR, BID, BLMH, BLVRA, BMP2, BMPR1B, BMPR2, BRAF, BRCA1, BRD2, BRD4, BRPF1, BRSK1, BTN2A2, BTN3A3, C1QBP, CAD, CALM1, CALR, CAMK2G, CAMSAP2, CAVIN1, CCL17, CCNA1, CCNB2, CCND3, CCNE1, CD1C, CD44, CDC123, CDC25B, CDC42, CDCA7L, CDK11A, CDK16, CDK2, CDK20, CDKN1A, CDKN1C, CDKN2A, CDO1, CDX2, CEACAM1, CEACAM18, CEBPD, CEBPG, CENPE, CEP43, CFI, CFTR, CHKA, CHUK, CLEC2D, CLK1, CNNM2, COP1, COPA, CP, CPT2, CREBBP, CSNK1E, CSNK2A1, CSNK2A2, CSNK2B, CTDSP1, CTNNAL1, CTNNB1, CTSD, CTSL, CYCS, DAXX, DCAF8, DCK, DCTN6, DDB2, DDR1, DERL1, DFFB, DHPS, DHRS3, DLD, DLG3, DNAJB1, DTNA, DUSP2, DVL2, DYNLL1, DYRK3, E2F4, EBF1, EEIG1, EGLN1, EHHADH, EIF4A2, EIF5, ELOVL6, ELP1, EMD, ERAP2, ERBIN, ERCC6L, ERG, ETNK1, ETV1, EZH1, F11, F5, FBXW7, FCGR3B, FKBP1A, FLT3, FOSL2, FOXA2, FOXD4L3, FOXJ3, FOXO4, G2E3, GABPB1, GABRP, GATA1, GATAD2A, GCK, GFER, GGH, GGT1, GMEB1, GNA13, GNAS, GNB1L, GNB2, GPI, GPR148, GPR152, GPR179, GPR18, GPR19, GPR25, GPRC5C, GPX2, GPX3, GSDMB, GSK3A, GTF3C2, GUSB, H2AZ2, HAO2, HCN3, HDAC1, HIF1AN, HLA-DMA, HNF1B, HOXA6, HPD, HRAS, HSD17B8, HSP90AA1, HSPD1, ICMT, ID4, IDH3B, IGF1R, IGFBP2, IGHMBP2, IKBKG, IKZF3, IL12A, IL18RAP, IL2, IL4, IL6ST, ILF3, IMPA2, INPP1, INPP5D, INSR, INTS12, IP6K1, IPMK, IRF1, IRS1, ITGAV, ITPR1, ITSN1, JAK3, JAZF1, JUN, JUNB, KAT6A, KBTBD2, KCNG1, KCNK15, KCTD5, KDM6A, KIF11, KIF21B, KLF2, KLHL14, KNG1, KRAS, KRR1, KSR2, LAP3, LGR5, LHX8, LIPA, LOXL1, LYAR, LYN, LZIC, MAF, MAML2, MAN1A1, MAOB, MAP2K3, MAP3K1, MAP3K14, MAP4K3, MAPK4, MAPK9, MARK4, MAST3, MCM7, ME1, MED15, MED23, MED7, MELK, MET, MITF, MKNK2, MMEL1, MMP1, MOG, MPZ, MRGPRD, MRPS2, MSL3, MTA1, MTHFD2, MTOR, MTX1, MXI1, MXRA8, MYC, MYCBP, MYCL, MYD88, NADSYN1, NARS1, NBN, NCAPD2, NCF2, NCOA4, NDUFAF4, NET1, NF2, NFKBIA, NFYB, NKX2-5, NPBWR1, NR0B1, NR2C1, NR2F2, NREP, NRK, NRP1, NTRK1, NUDT6, OAT, OGG1, OPN3, OR10Z1, OXA1L, OXSR1, P2RX4, P3H1, PAF1, PAK4, PANK2, PAPSS1, PARK7, PAX5, PAX8, PBX1, PCCB, PCK1, PCSK9, PDHA1, PER2, PFAS, PFN2, PGAM1, PGRMC1, PHACTR1, PHB1, PHF19, PHF2, PHKA2, PHKG2, PHTF1, PIK3C2A, PIK3R3, PIK3R4, PIN1, PIP4K2C, PIR, PLA2G12B, PLD4, PLK3, PLXNA3, PMF1, POLE2, POLR2A, PPP1R14B, PPP2R3C, PPP3CA, PPP3CC, PRAG1, PRDX5, PREB, PRKAG1, PRKAR1A, PRKCE, PRPS1, PRSS3, PSG8, PSMA1, PSMA8, PSMB10, PSMB5, PSMD1, PSMD2, PSMF1, PTF1A, PTGS2, PTHLH, PTK2, PTMS, PTP4A1, PTPA, PUDP, PYCR1, PYGL, RAB4A, RAB5A, RAC1, RAF1, RALBP1, RARG, RASD1, RBM34, RDH14, RELB, RGS19, RHOA, RHOB, RHOD, RIPK1, RNF125, RNH1, RPS6, RPS6KA3, RPS7, RPS9, RPTN, RRM1, RRP15, RUVBL1, S100A11, SATB1, SCYL1, SCYL3, SEMA3D, SENP2, SERPINB5, SF1, SGPL1, SH2D2A, SIAH2, SIN3A, SIRPG, SIRT1, SIRT5, SLC25A20, SLC25A28, SLC25A32, SLC29A1, SLC2A2, SLC30A8, SLC39A8, SLC7A14, SMARCAD1, SMARCC1, SMC1A, SMO, SMOX, SNF8, SOCS5, SOD2, SOS1, SOX2, SOX4, SP100, SP3, SPR, SPRED2, SPTAN1, SRSF2, SSX3, ST6GALNAC2, STAT4, STK11, STK33, STXBP1, SUCLG2, TAAR1, TARS1, TCF7L1, TCF7L2, TESK1, TFF1, TGFBR2, TIMP3, TIPARP, TK1, TLE5, TM9SF3, TMED10, TNFAIP3, TNFRSF13B, TNFRSF1A, TNFRSF6B, TNFSF10, TOP1, TP53BP1, TPR, TRAPPC3, TRIB1, TRIM27, TRIM29, TRIO, TRIP13, TRRAP, TSKU, TSPAN6, TTK, TTR, TXLNA, TYMS, TYRO3, UBASH3A, UBB, UBE2A, UBE2C, UBE2L6, ULK3, UMODL1, UQCRB, USP6NL, VCP, VEGFC, VN1R4, WFS1, WNK1, WT1, WWTR1, XPNPEP1, ZBTB25, ZBTB48, ZFP3, ZFX, ZIC2, ZNF114, ZNF138, ZNF200, ZNF324, ZNF432, ZNF551, ZNF597, ZNF658, ZNF689, ZNF768, ZNF77, ZNF8, ZSCAN4

Column: 13046_2024_3111_MOESM24_ESM.xlsx-CMap_STAD-pert_iname
Genes (2032): A2M, AARS1, ABCA3, ABCA5, ABCB1, ABCC8, ABCD3, ABCG2, ABCG8, ABL1, ABL2, ACACB, ACAD8, ACADM, ACADS, ACAP1, ACAT2, ACBD3, ACKR3, ACLY, ACSL3, ACTB, ACTR2, ACVR2B, ADA, ADAM15, ADAM17, ADAM8, ADAT1, ADCK1, ADCK5, ADCY9, ADGRA3, ADGRE1, ADGRE5, ADGRF1, ADGRF3, ADGRG1, ADGRG2, ADGRG5, ADGRG6, ADGRG7, ADGRL2, ADGRL4, ADH5, ADH6, ADK, ADORA2B, ADORA3, ADPGK, ADSL, ADSS1, AFF1, AFF3, AFF4, AFG3L2, AGER, AGK, AGL, AGO1, AGO2, AGPAT1, AGT, AHR, AHRR, AIMP2, AK5, AKAP11, AKAP8L, AKR1A1, AKR1B1, AKR1C2, AKR1C3, AKT1, AKT2, AKT3, ALCAM, ALDH18A1, ALDH1A1, ALDH1A3, ALDH4A1, ALDH5A1, ALDH7A1, ALDOA, ALMS1, AMDHD2, AMIGO3, ANG, ANGPT1, ANKRD10, ANKZF1, ANPEP, ANXA1, ANXA5, AOC3, AP2A1, AP2A2, AP2M1, APC, APEX1, APOA1, APOBEC3H, APOC1, APOC2, APOH, APOLD1, APOO, APRT, AQP12A, AQP3, AR, ARAF, ARAP1, ARF1, ARF4, ARFGAP1, ARG1, ARG2, ARGLU1, ARHGAP15, ARHGAP27, ARHGAP9, ARHGDIB, ARHGEF25, ARID3A, ARID4B, ARL3, ARNT, ARNT2, ARPC1A, ARPC1B, ARPC3, ARPC4, ASF1B, ASGR2, ASL, ASNS, ASRGL1, ATF4, ATF5, ATF6, ATG3, ATG4D, ATG7, ATP1A3, ATP1B1, ATP1B4, ATP5F1D, ATP5MC1, ATP6V0A1, ATP6V0B, ATP6V0C, ATP6V1D, ATP6V1F, ATP8B2, ATR, ATRX, ATXN3, AURKA, AURKB, AXIN2, AXL, B2M, B4GALT1, BACH1, BACH2, BAD, BAG2, BAG3, BAG6, BATF2, BAX, BBC3, BBS9, BCAS1, BCHE, BCKDK, BCL2, BCL2A1, BCL2L1, BCL6, BCL7B, BCR, BDH1, BDKRB2, BEND3, BHMT2, BID, BIRC5, BIRC6, BLCAP, BLM, BLVRA, BMAL2, BMI1, BMP2, BMPR1A, BNIP1, BNIP3, BNIP3L, BOP1, BORCS8-MEF2B, BPHL, BRAF, BRAP, BRCA1, BRCA2, BRD2, BRD3, BRD4, BRD7, BRPF1, BRPF3, BRSK1, BTG2, BTK, BTN2A2, BTNL2, BTNL9, BUB1, BUB1B, BUD31, BYSL, C1QBP, C1S, C2CD2, C2CD2L, CA12, CA4, CACNA1C, CACNA1D, CAD, CALM1, CALM2, CALR, CAMK1, CAMK2A, CAMK2D, CAMK2G, CAMKK2, CAND2, CAPG, CAPNS2, CARD9, CASP14, CASP3, CASP4, CASP7, CASP8, CAT, CAVIN1, CBFA2T3, CBLB, CBR1, CBR3, CBX1, CBX4, CBX6, CBX7, CCDC51, CCDC86, CCL11, CCL13, CCL3, CCL3L3, CCL4, CCN1, CCNA1, CCNB2, CCND1, CCND3, CCNE1, CCNT1, CCR6, CCT7, CD151, CD19, CD200R1, CD209, CD248, CD3D, CD40, CD44, CD52, CD58, CD79A, CD8B, CDA, CDC123, CDC14A, CDC25A, CDC25B, CDC42, CDC42BPB, CDC42BPG, CDC42SE1, CDC7, CDCA7L, CDHR3, CDIPT, CDK1, CDK11A, CDK16, CDK17, CDK19, CDK2, CDK20, CDK4, CDK6, CDK7, CDK8, CDKN1A, CDKN1B, CDKN1C, CDKN2C, CDO1, CDX1, CDX2, CEACAM18, CEBPA, CEBPB, CEBPD, CEBPG, CEL, CENPE, CEP55, CEPT1, CFB, CFI, CFLAR, CFTR, CHCHD7, CHD2, CHEK2, CHKA, CHMP2A, CHMP4A, CHN1, CHP1, CHRAC1, CHRNA10, CHRNE, CHUK, CIAPIN1, CISD1, CIT, CKB, CKM, CKS1B, CLASRP, CLCN5, CLEC16A, CLEC2D, CLK1, CLOCK, CLPP, CLPX, CMPK1, CNDP2, CNOT4, CNTN5, COG7, COL13A1, COL4A2, COL4A5, COL8A1, COMMD7, COP1, COPA, COPB2, COPS2, COPZ1, COQ6, COQ8A, COX5A, COX7B, COXFA4, CPD, CR2, CRABP2, CRADD, CRAT, CREB3, CREB3L2, CREB3L4, CREBBP, CREBL2, CREG1, CRK, CRKL, CROT, CRTAP, CRY1, CS, CSF1, CSGALNACT1, CSMD1, CSNK1A1, CSNK1D, CSNK1E, CSNK1G2, CSNK1G3, CSNK2A1, CSNK2B, CTBP1, CTCF, CTCFL, CTF1, CTH, CTLA4, CTNNA1, CTNNAL1, CTNNB1, CTNNBIP1, CTNS, CTPS1, CTRB1, CTSB, CTSD, CTSK, CTSL, CTSV, CTSW, CTTN, CTTNBP2, CXADR, CXCL1, CXCL12, CXCL8, CXCR6, CYB5A, CYB5B, CYP1B1, CYP20A1, CYP24A1, CYTH1, DACH2, DAPK3, DAXX, DCK, DCLK1, DCLRE1B, DCPS, DCTD, DCTN6, DDAH2, DDC, DDIT4, DDOST, DDR1, DDRGK1, DDX10, DDX42, DDX5, DDX6, DECR1, DEK, DENND1B, DERA, DFFA, DGAT2, DGKA, DGKD, DGKK, DGKZ, DHCR7, DHDDS, DHFR, DHRS3, DHRS4, DHRS7, DHTKD1, DHX16, DHX8, DIABLO, DIDO1, DKC1, DKK1, DLGAP5, DLX2, DLX3, DMD, DNAJA3, DNAJB1, DNAJB2, DNAJB6, DNAJC1, DNASE1L3, DNM1L, DNMT3A, DNTTIP2, DOHH, DPF1, DPY30, DPYD, DROSHA, DTL, DTYMK, DUSP11, DUSP2, DUSP6, DVL2, DYNLL1, DYRK1A, DYRK3, E2F1, E2F4, E2F6, EAPP, EBF1, EBP, ECI1, ECSIT, EDA, EDNRB, EED, EEF1D, EFNB2, EGFR, EGR1, EGR2, EHHADH, EIF2AK3, EIF2B2, EIF2B4, EIF2B5, EIF2S1, EIF3H, EIF4A1, EIF4A2, ELF4, ELK1, ELOVL6, EMB, EML4, ENO1, ENOSF1, EPC1, EPCAM, EPHA10, EPHA6, EPN2, EPO, EPOR, EPSTI1, ERAP1, ERBB2, ERBB3, ERBB4, ERCC1, ERCC2, ERCC3, ERCC4, ERCC5, ERF, ERG, ERGIC2, ERH, ERLIN1, ERN1, ESR1, ESS2, ETFB, ETNK1, ETS2, ETV1, ETV5, EXO1, EXOC6, EXT1, EXT2, EZH1, EZH2, F2R, F5, FABP2, FABP4, FABP5, FAF1, FAM3C, FAM89B, FANCF, FANCG, FANCL, FAS, FASN, FBP1, FBXL19, FBXL4, FBXO11, FBXO7, FBXW7, FDFT1, FDPS, FDX1, FDXR, FECH, FEN1, FER, FERMT1, FFAR1, FFAR4, FGF10, FGF2, FGF8, FGFR2, FGFR3, FGFR4, FGG, FHIP1A, FKBP1A, FKBP4, FLI1, FLT4, FN3KRP, FOLH1, FOLR1, FOS, FOSL1, FOSL2, FOXA1, FOXA2, FOXD4L3, FOXF2, FOXJ3, FOXN3, FOXP3, FOXP4, FRAT2, FSD1, FST, FURIN, FUT1, FYN, FZD5, FZD7, G2E3, GABRA3, GABRG1, GADD45A, GALC, GALE, GALK1, GALNT1, GAMT, GAPDH, GART, GAS6, GAS7, GATA1, GATA2, GATA3, GATAD1, GATAD2A, GATAD2B, GBGT1, GCDH, GCH1, GCK, GDI1, GDPD5, GET3, GFOD1, GFPT1, GFUS, GGCT, GGCX, GGT1, GHR, GIMAP4, GIT1, GLA, GLI1, GLI3, GLUL, GMDS, GMEB1, GMNN, GMPS, GNA12, GNAZ, GNB1, GNB2, GNE, GNG5, GNPDA1, GPBAR1, GPC1, GPC4, GPER1, GPI, GPR101, GPR107, GPR139, GPR141, GPR153, GPR156, GPR161, GPR18, GPR183, GPR26, GPR34, GPR35, GPR37, GPR4, GPR82, GPR84, GPRC5B, GPRC5C, GPSM1, GPSM2, GRB10, GRB2, GRB7, GREB1, GRHL1, GRIK5, GRK2, GRK6, GRWD1, GSC, GSDMB, GSK3A, GSPT1, GSS, GTF2B, GTF2E2, GTF2F2, GUCY2D, GYS1, H2AC16, H2BC12, H2BC5, HAL, HAO2, HARS1, HAT1, HAVCR1, HBE1, HBEGF, HCAR1, HDAC1, HDAC10, HDAC11, HDAC2, HDAC3, HDAC5, HDAC6, HDAC7, HDAC8, HEATR1, HERPUD1, HEXB, HEY1, HFE, HGS, HIBADH, HIF1A, HIF1AN, HIPK1, HK1, HLA-A, HLA-DPA1, HLA-DQA1, HLA-DRB1, HLA-DRB5, HMBOX1, HMGA1, HMGB1, HMGB2, HMGB4, HMGCR, HMGN4, HMOX2, HNF1B, HNF4A, HNF4G, HOMEZ, HOOK2, HORMAD2, HOXA10, HOXA2, HOXA6, HOXA9, HOXB4, HOXB5, HOXB7, HOXC10, HOXC9, HPD, HPGD, HPRT1, HRAS, HRH4, HS2ST1, HS3ST3A1, HSD17B10, HSD17B2, HSD3B2, HSP90AA1, HSPA1A, HSPA5, HSPA8, HSPA9, HSPD1, HSPG2, HTR1A, HTR1B, HYAL1, HYOU1, IARS2, ICMT, ICOSLG, ID2, ID4, IDE, IDH3B, IDI1, IFNA21, IFNB1, IFNGR2, IGBP1, IGF1, IGF1R, IGF2BP1, IGF2BP2, IGF2BP3, IGFBP2, IGFBP4, IGFBP5, IGHMBP2, IGLL1, IGSF23, IKBKB, IKBKE, IKBKG, IKZF1, IKZF3, IL10RB, IL11RA, IL13, IL15, IL18, IL18R1, IL18RAP, IL1A, IL1B, IL1RAP, IL2, IL20, IL23R, IL4, IL6, IL6ST, IL7R, IL9R, ILF2, ILF3, IMP4, IMPA1, IMPA2, IMPDH2, INCENP, ING2, INHBE, INPP1, INPP5D, INS, INSIG1, INSRR, IPCEF1, IPO4, IPPK, IQGAP1, IRAK2, IRF1, IRF2, IRF7, IRF9, IRGM, IRS1, ISL1, ISOC1, ISX, ITCH, ITFG1, ITGA1, ITGA2, ITGAE, ITGAV, ITGB1, ITGB1BP1, ITGB2, ITGB5, ITK, ITPKB, ITSN1, JAG1, JAK1, JAK3, JAZF1, JMJD6, JUN, JUNB, KANK3, KAT5, KAT6A, KAT6B, KAT7, KCNA7, KCNAB2, KCNH1, KCNJ11, KCNK12, KCNK15, KCNK7, KCNMB3, KCNQ1, KDELR3, KDM3A, KDM4C, KDM5A, KDM5B, KDM5D, KDR, KHDC4, KHDRBS1, KHK, KIAA0753, KIF11, KIF14, KIF3A, KIF5B, KIN, KIRREL1, KISS1R, KIT, KLF11, KLF14, KLF2, KLF6, KLF7, KLHL5, KLHL6, KLRB1, KLRF1, KMT2A, KMT2B, KMT2C, KNDC1, KNG1, KRABD4, KRAS, KREMEN1, KRR1, KSR2, KTN1, KYAT3, LAP3, LARS2, LAT, LATS2, LBH, LCK, LCMT1, LCN2, LDHA, LEF1, LGALS8, LGMN, LGR6, LHX3, LHX8, LHX9, LIG1, LILRB1, LILRB5, LIMD1, LIMK1, LIMK2, LIPA, LMNA, LMNB2, LMO4, LMTK1, LMTK3, LOXL1, LPAR5, LPGAT1, LPXN, LRP4, LRRC18, LRSAM1, LSM2, LSM5, LTA4H, LTB4R, LTBR, LTK, LYAR, LYN, LYPLA1, LYVE1, LZIC, MACF1, MAD2L1BP, MAFG, MAGEB6, MAGED1, MALT1, MAN1A1, MAN2A2, MANSC1, MAOA, MAP2K1, MAP2K2, MAP2K5, MAP2K6, MAP2K7, MAP3K10, MAP3K11, MAP3K13, MAP3K14, MAP3K2, MAP3K21, MAP3K4, MAP3K5, MAP3K9, MAP4K3, MAPK1, MAPK12, MAPK13, MAPK3, MAPK7, MAPK8, MAPK9, MAPKAP1, MAPKAPK5, MARK4, MAST2, MAST3, MAST4, MASTL, MATN3, MAX, MBNL1, MBNL2, MCCC2, MCFD2, MCL1, MCM3, MCM4, MCM5, MCM7, MCOLN1, MDH2, MDM2, MDN1, ME1, ME2, ME3, MECOM, MECP2, MED1, MED12, MED13, MED15, MED21, MED4, MED7, MEF2B, MEIS2, MELK, MEN1, MEST, MET, METTL1, MEX3B, MEX3D, MGLL, MGST2, MIB1, MIF, MITF, MKX, MLH1, MLKL, MLLT11, MLST8, MLXIP, MMEL1, MMP1, MMP14, MMP2, MMUT, MOG, MOK, MORF4L2, MPHOSPH9, MPI, MRGPRD, MRGPRX3, MRPL12, MS4A13, MS4A7, MSH2, MSH5, MSL3, MSMO1, MSRA, MSRB1, MSRB2, MST1R, MTA1, MTA3, MTCH2, MTF2, MTHFD1, MTHFD2, MTHFR, MTOR, MTRR, MUSK, MXD3, MXD4, MXI1, MYB, MYC, MYCN, MYD88, MYLK, MYO10, NAMPT, NASP, NBN, NBR1, NCAPH, NCOA3, NCOA4, NCOA6, NDRG1, NDUFA1, NDUFA3, NDUFA5, NDUFA6, NDUFAF4, NDUFS2, NDUFS3, NDUFS8, NDUFV2, NECTIN2, NEK1, NEK5, NEK6, NEK7, NELFA, NELFB, NELFE, NENF, NEU1, NFATC3, NFE2L1, NFE2L2, NFIB, NFKB2, NFKBIB, NFS1, NFYB, NGFR, NIFK, NIM1K, NKX2-3, NME1, NME4, NNMT, NNT, NOD2, NOL3, NOL9, NOLC1, NONO, NOS2, NPDC1, NPM1, NPRL2, NPSR1, NPTN, NR0B1, NR0B2, NR1H2, NR1H3, NR2C1, NR2F2, NR2F6, NR3C1, NR4A2, NRBP1, NRBP2, NRK, NSFL1C, NT5E, NTAN1, NTRK1, NTRK3, NUCKS1, NUCLEOLIN, NUDT5, NUMB, NUP85, NUP88, NUSAP1, OAZ2, OBSCN, OGFOD1, OGG1, OR10Z1, ORAI1, ORC1, ORMDL3, OSGEP, OTX2, OVOL2, OXTR, P2RX4, P2RY12, P3H1, P4HA1, P4HA2, P4HB, PAF1, PAFAH1B1, PAFAH1B2, PAFAH1B3, PAK3, PAK4, PALS1, PAN2, PANK2, PANK4, PAPOLA, PAPSS1, PARG, PARK7, PARP1, PARP10, PARP2, PARP4, PASD1, PAX5, PAX8, PBX1, PBXIP1, PCCB, PCGF3, PCGF5, PCK1, PCSK9, PDE2A, PDE4D, PDGFRA, PDGFRB, PDHA1, PDHX, PDIA4, PDK1, PDK2, PDS5B, PECR, PEX13, PFAS, PFDN2, PFKFB1, PFKFB4, PFKL, PFKM, PFKP, PGAM1, PGBD1, PGD, PGF, PGK1, PGM1, PGR, PHACTR1, PHB1, PHB2, PHF2, PHF21B, PHF23, PHF5A, PHKA2, PHKB, PHKG2, PHLDA2, PHLPP1, PI4K2A, PI4K2B, PIAS2, PIGK, PIH1D1, PIK3C2A, PIK3C3, PIK3CA, PIK3CB, PIK3CG, PIK3R3, PIK3R4, PIM2, PIN1, PIP4K2A, PIP4K2C, PISD, PJA2, PKD1, PKIG, PKM, PKN1, PKN2, PLA2G12A, PLA2G12B, PLA2G2A, PLAGL1, PLAUR, PLCB1, PLCG2, PLD4, PLK1, PLK2, PLK3, PLOD2, PLOD3, PLPP1, PLPP3, PLSCR1, PLSCR3, PLXNA1, PLXNA2, PMF1, PMM1, PNKP, PNN, POFUT1, POLD4, POLE2, POLR1B, POLR1C, POLR2A, POLR2K, POT1, POU2F2, PPARA, PPARG, PPFIA1, PPFIBP2, PPIE, PPIH, PPOX, PPP1CA, PPP1R14B, PPP2CA, PPP2R1A, PPP2R5B, PPP3R2, PPP4R1, PPT1, PRDM1, PRDX1, PREB, PRKAA1, PRKACA, PRKAG1, PRKAG2, PRKAG3, PRKAR1B, PRKAR2B, PRKCD, PRKCH, PRKCZ, PRKD2, PRKDC, PRKRA, PRM1, PRMT1, PRMT2, PRMT3, PRNP, PRP4K, PRPS1, PRSS3, PRUNE1, PSEN1, PSEN2, PSENEN, PSG3, PSG8, PSKH1, PSMA1, PSMA5, PSMA7, PSMB1, PSMB2, PSMB5, PSMB7, PSMB8, PSMB9, PSMD1, PSMD10, PSMD2, PSMD4, PSMD5, PSME2, PSMF1, PSPH, PSRC1, PTCH1, PTEN, PTF1A, PTGDR2, PTGFR, PTGS2, PTHLH, PTK2, PTK2B, PTK7, PTP4A1, PTP4A3, PTPA, PTPN1, PTPN11, PTPN12, PTPN22, PTPRJ, PTS, PTTG1, PUDP, PUS10, PUS7L, PVALB, PXK, PYCR1, PYGB, QPRT, QRFPR, QTMAN, RAB11FIP1, RAB11FIP2, RAB23, RAB27A, RAB31, RAB3GAP1, RAB4A, RAB5A, RAB5B, RABGGTA, RAC1, RAD1, RAD23B, RAD50, RAD51, RAD9A, RAF1, RALBP1, RAN, RARB, RASA1, RASD1, RASGRP2, RASGRP4, RASSF2, RASSF5, RB1, RBBP8, RBFOX3, RBKS, RBL2, RBM15, RBM34, RBMS1, RBP1, RBX1, RDH11, REL, RELA, RERG, RFNG, RFX5, RFXANK, RGS19, RGS2, RGS4, RGS7, RHEB, RHO, RHOA, RHOB, RHOBTB1, RHOU, RICTOR, RIDA, RIOK2, RIOK3, RIPK1, RIT1, RNASEH2A, RNASEH2B, RNASET2, RNF11, RNF123, RNF125, RNF138, RNF145, RNF166, RNF186, RNF25, RNF32, RNH1, RNMT, ROCK1, RORC, ROS1, RPA1, RPA2, RPA3, RPL13, RPL19, RPL23A, RPL7, RPL8, RPN1, RPN2, RPP38, RPS13, RPS16, RPS19, RPS2, RPS27A, RPS3, RPS3A, RPS6, RPS6KA1, RPS6KA3, RPS6KA4, RPS6KA5, RPS6KA6, RPS6KL1, RPS7, RPS9, RRAGC, RRAGD, RRAS2, RRM1, RRP15, RRP9, RRS1, RSU1, RTEL1, RTN2, RUVBL1, RUVBL2, RXFP1, RXFP4, RXRA, RXRG, RYK, S100A13, S100A4, S100Z, S1PR5, SAMHD1, SAMSN1, SATB1, SBNO2, SCARA5, SCCPDH, SCMH1, SCNN1A, SCRN1, SCYL1, SCYL3, SDHD, SEC16A, SEC24D, SENP2, SENP5, SENP6, SERINC3, SERPINA7, SERPINB2, SERPINB5, SERPINC1, SERPINF1, SERPINH1, SET, SETD7, SF1, SFMBT1, SFN, SFPQ, SGK1, SGK2, SGK3, SGPL1, SH2B3, SH2D2A, SH3BP5, SHC1, SHC4, SHH, SHOX2, SHPK, SIAH1, SIAH2, SIK1, SIPA1L3, SIRT1, SIRT3, SIRT5, SIRT6, SKIC2, SKIC8, SKP1, SLC10A1, SLC11A2, SLC12A3, SLC12A6, SLC16A1, SLC22A1, SLC22A4, SLC24A4, SLC25A14, SLC25A2, SLC25A20, SLC25A24, SLC25A28, SLC25A3, SLC25A32, SLC25A4, SLC25A5, SLC26A1, SLC29A1, SLC29A2, SLC2A1, SLC2A2, SLC2A6, SLC30A8, SLC35A1, SLC35A3, SLC37A4, SLC38A3, SLC39A5, SLC39A8, SLC3A1, SLC6A14, SLCO6A1, SLITRK6, SLK, SMAD1, SMAD6, SMARCA4, SMARCB1, SMARCD1, SMC1A, SMC3, SMG1, SMO, SMOX, SMPD1, SNAI1, SNAI3, SNRK, SNRPA, SNX11, SNX17, SOCS1, SOCS2, SOCS5, SOD1, SOD2, SOS1, SOS2, SOWAHC, SOX10, SOX14, SOX2, SOX4, SP140, SPAG4, SPATA2L, SPATS2L, SPC25, SPDEF, SPEG, SPIB, SPNS2, SPR, SPRED2, SQLE, SQOR, SRC, SRD5A1, SREBF1, SRF, SRM, SRP19, SRPK3, SRPRB, SRSF3, SRSF8, SSB, SSTR4, ST14, ST6GALNAC2, ST7, STAM2, STAMBP, STAT1, STAT2, STAT5B, STIMATE, STK10, STK17A, STK24, STK25, STK33, STK36, STK38, STK39, STK40, STMN1, STRADA, STRADB, STXBP1, STXBP2, SULT1A3, SUOX, SUPT3H, SUPT5H, SUPV3L1, SUZ12, SWAP70, SYN1, SYT1, TAAR9, TAB2, TACC3, TADA2A, TAF1, TAF1B, TAGAP, TAL1, TAL2, TANK, TAOK2, TAOK3, TARDBP, TARS1, TBC1D10C, TBC1D15, TBC1D31, TBCB, TBX2, TBX20, TCEAL3, TCERG1, TCF25, TCF7L2, TCFL5, TCL1A, TENT4A, TERF1, TERF2IP, TESK1, TESK2, TESPA1, TET1, TFAP2A, TFCP2, TFF2, TFRC, TGDS, TGFA, TGFB1, TGFBR1, TGFBR2, TGM2, TH, THAP11, THBS3, THRAP3, TICAM2, TIRAP, TK1, TLE1, TLE5, TLK1, TLR5, TM9SF3, TMED10, TMEM109, TMEM11, TMEM127, TMEM258, TMEM60, TNF, TNFRSF11A, TNFRSF12A, TNFRSF13B, TNFRSF13C, TNFRSF18, TNFRSF21, TNFRSF6B, TNFSF8, TNNC1, TOLLIP, TOMM22, TOMM34, TOP1, TOP2A, TOPBP1, TP53, TP53INP2, TP53RK, TPD52L3, TPI1, TPK1, TPR, TRAF3, TRAF6, TRAF7, TRAM2, TRAP1, TRAPPC3, TRAPPC6A, TRIB1, TRIM27, TRIM29, TRIM38, TRIM62, TRIO, TRIP10, TRIP13, TRMT10C, TRPM2, TRPM5, TRPS1, TRRAP, TSC22D1, TSG101, TSKU, TSLP, TSPAN2, TSPAN6, TSPAN8, TST, TTF1, TTK, TTR, TUBB2A, TUBB3, TWIST1, TXNL4B, TXNRD1, TXNRD2, TXNRD3, TYK2, TYMS, TYRO3, UBA52, UBAP2L, UBASH3A, UBB, UBC, UBD, UBE2A, UBE2D1, UBE2L3, UBE2L6, UBE2N, UBE3B, UBE4A, UBQLN2, UBQLN4, UBR7, UCHL1, UCKL1, UFM1, UGCG, ULK1, ULK2, ULK3, UMODL1, UNG, UQCR11, UQCRC1, USP1, USP20, USP32, USP7, USP9X, UTP18, UVRAG, UXT, VAMP3, VAMP7, VAT1, VAV3, VCAN, VCF1, VCP, VDAC1, VEGFD, VGLL4, VN1R2, VN1R4, VNN2, VPS28, VPS45, VRK2, VSTM2L, VSTM5, VTCN1, VTI1A, WARS1, WASL, WDR12, WDR36, WDR6, WDR72, WFDC2, WFS1, WNK1, WNK2, WNT5A, WNT7B, WNT9B, WRN, WT1, WTAP, WWTR1, XBP1, XIRP1, XPO1, XPR1, XRCC5, XRCC6, YAF2, YAP1, YARS1, YEATS4, YES1, YKT6, YME1L1, ZAP70, ZBED11, ZBED2, ZBTB14, ZBTB20, ZBTB24, ZBTB25, ZBTB41, ZBTB48, ZBTB49, ZDHHC6, ZFAND2A, ZFP3, ZFP36L1, ZFX, ZIM3, ZKSCAN1, ZMIZ1, ZMIZ2, ZNF112, ZNF114, ZNF134, ZNF136, ZNF143, ZNF169, ZNF175, ZNF180, ZNF182, ZNF195, ZNF212, ZNF217, ZNF219, ZNF22, ZNF232, ZNF263, ZNF274, ZNF277, ZNF281, ZNF300, ZNF317, ZNF32, ZNF324, ZNF350, ZNF366, ZNF385B, ZNF395, ZNF418, ZNF432, ZNF444, ZNF473, ZNF490, ZNF501, ZNF502, ZNF513, ZNF517, ZNF546, ZNF555, ZNF558, ZNF559, ZNF561, ZNF57, ZNF577, ZNF581, ZNF582, ZNF597, ZNF608, ZNF611, ZNF621, ZNF623, ZNF624, ZNF653, ZNF668, ZNF677, ZNF689, ZNF785, ZNF791, ZNF8, ZNF830, ZSCAN29, ZSCAN4
